Paper: PMC3433482
Gene lists read by software from the paper's tables and supplementary files (Rummagene). Names were converted to human gene symbols, whatever the organism studied; row order is not kept.

Column: pone.0040363.s001.xls-HBV_DNA_integration_sites-Unnamed_9
Caption: The characteristics of all viral integration sites in 60 HBV positive HCC tissues and adjavent non-tumor tissues. (XLS)  Click here for additional data file
Genes (152): RAPH1 EIF4B COL6A3 SRSF11 FOXA3 DRC11 SIRAL1 KPNA5 SUGCT RPS6KA5 OR1K1 ESRRB ZKSCAN1 RUVBL1 SFI1 TFCP2 SLC16A10 GCFC2 SLC66A3 MICALL1 CFAP299 CAMKK2 ZNF467 AKAP12 TYR DSN1 ZNF652 PCDH1 KIN PIP GTF2I PPFIA4 CSMD1 CDH11 MISO1 ZBTB16 ALB SOX5 MAN1C1 CALML3 TACC3 CCNB3 CAMTA1 SLC6A18 ARAP2 CEMIP GLG1 DOCK3 GALC WDR4 DNER DLG2 ENTR1 KDM3A ARL4C GRID2 MRPS21 SCN11A CMPK1 PHF6 KIAA1217 THRAP3 DAAM2 TNFSF18 NDP CCZ1B TCF12 CLCC1 NCOR1 CNTN6 PRCD CKAP5 SLC28A1 KCTD7 PPP1R3B TM7SF3 TLE5 PNOC UBE4B CHL1 DNAH5 TERT TUT4 CUL4A ZNF512B ALK SLC2A6 ARHGAP6 LCN12 FBLN5 OSBPL1A ADH1B MED30 KIF24 OPCML CACNB2 NANOG PHF7 NCAM2 RASAL2 SEMA5A TC2N PKHD1L1 APOC2 MSRA PARD3 FOXB1 MSRB2 ANKRD11 ITCH FGA UBXN8 DCHS2 CRAMP1 MSH3 MANBA CPLANE1 GLYAT GRAMD1C JMJD1C UBAP2L ATG4C ANKRD17 KATNIP DISP3 TECR HSPA9 LRIF1 FASN TCF7L2 C1GALT1 ATP11B NEDD4L DDX54 RAB20 SLC22A1 PPP4R3B MYO1D PCK2 DPP10 IMPDH2 ANO2 PDP2 MTHFD1 LSR BCL7B PSD3 KLF13 DIP2A APTX PTGER3 FN1
